Paper: PMC4423213
Source: Rummagene, which extracts columns of genes from supplementary tables. Genes are given as human symbols even where the study used another organism, and not in the table's order.

Column: ncomms7916-s2.xlsx-Sheet1-Unnamed_0
Caption: Supplementary Data 1Comparison of association results of 45 SNPs from 41 psoriasis susceptibility loci between European and Chinese population
Genes (31): TNFAIP3, RUNX1, IFNLR1, RNF114, GJB2, B3GNT2, ZMIZ1, PRDX5, ELMO1, FBXL19, IFIH1, ZC3H12C, KLF4, NOS2, CARD14, ERAP2, ETS1, CSMD1, COG6, ERAP1, RUNX3, TP63, UBE2L3, IL13, TAGAP, REL, TRAF3IP2, IL12B, RIGI, ZNF816, SERPINB8

Column: ncomms7916-s3.xlsx-Sheet1-Unnamed_0
Caption: Supplementary Data 2Summary of the GWAS and replication results for the 43 top SNPs in GWAS meta-analysis
Genes (28): TP63, COG6, KCNK10, POU2F3, AXDND1, TOX, CPLANE1, CACNA1B, ACOT13, CCDC191, IFNAR1, KCNJ3, PAK5, PTPN1, CLIC6, NR3C2, BCAS1, DOCK4, FHIT, MTF2, LIMCH1, LRFN5, LPP, RUSC2, MEGF11, RUNX1, ADAMTSL1, PCNX2
